Paper: PMC9486052
Gene lists read by software from the paper's tables and supplementary files (Rummagene). Names were converted to human gene symbols, whatever the organism studied; row order is not kept.

Column: main.nxml--Unnamed_5
Caption: and 5 stop-gain mutations. We then narrowed down the candidate mutations to five mutations (**Table 1**)  Five candidate rare mutations identified in the co-segregation analysisGenePOLNCRYL1MFSD11STAC3LRP2
Genes (5): CRYL1, LRP2, MFSD11, POLN, STAC3

Column: mmc3.xlsx-Table_S3-Unnamed_8
Genes (141): A2M, ABCA4, ABCA6, ACADL, ACKR5, ACSM4, AGBL1, AMACR, ARGLU1, ASPDH, ATP6V0A2, ATR, BARX2, BCL2L14, BTBD18, CAPRIN2, CCDC150, CCDC63, CDH26, CEP95, CETN3, CIMIP6, CNTNAP1, COL27A1, COL4A4, COL9A3, CPSF4L, CROCC, CRYL1, DLG4, DOCK2, ECPAS, EPHB2, FADS3, FAM120B, FAM193A, FANCG, FARP2, FER, FLG, FRAS1, GIMAP8, GNS, GOLGA2, GOLGB1, GPATCH8, GPR162, GRB14, GRIA1, HEPACAM2, HFM1, HINT3, HIP1R, HSF4, IL17RA, ISX, KIF1C, KLHDC4, LETM1, LIMK2, LINGO2, LOXHD1, LRP2, MANSC1, MAP3K20, MAP4K4, MARCHF9, MAST2, MDM4, MESP2, MFSD11, MTERF1, MYBL2, MYH2, MYOCD, N4BP1, NAV3, NBEAL1, NEDD1, NOA1, NOP9, NOS2, NUAK1, NUMA1, NUP37, OCA2, OR11G2, OR1A1, PAM, PARP14, PCID2, PHACTR3, PHF24, PHRF1, PILRB, PITRM1, PKNOX2, PKP1, PLEKHH1, POFUT2, POLN, PPIL6, PRR5L, PSMG1, PTPN13, PTPRB, PWWP2B, RAPH1, RBM19, REEP6, RGL1, RGS3, RRP12, SAMD9, SCN9A, SH3BP4, SHARPIN, SLC12A1, SLC24A5, SLC4A2, SMCO3, SPZ1, STAC3, TEX26, THBS4, THSD7A, TMEM132A, TNFRSF8, TRAK2, TTC17, TTLL5, TTN, TUBD1, VNN1, VWA5A, WDR36, WDR38, WIPF1, ZIC2, ZNF710, ZNF749

Column: mmc3.xlsx-Table_S4-Unnamed_6
Genes (5): BCL2L12, HNRNPU, MLH1, MST1R, NIPAL1
